Paper: PMC10986011
Source: Rummagene, which extracts columns of genes from supplementary tables. Genes are given as human symbols even where the study used another organism, and not in the table's order.

Column: 12916_2024_3368_MOESM1_ESM.docx-1-Gene_Name
Genes (41): HIVEP3 PDIA3 EPHA6 SLC2A6 HLX PRSS16 RADIL SMOC1 NLRP3 ECPAS TPRN RNASE1 HK1 ZKSCAN2 ROR2 CRHR2 MTSS1 TAB1 IGSF9B RNF6 ISL2 FBXL7 DPP4 CHRNA4 CLSTN1 EPHA2 PDXK FBN3 FGFR1 NPPC MAP1LC3A NKX6-2 NCOR2 FAM184B HOXA10 KDM5B LRMDA CACNA1I BMP2 GABRB3 NEFL
